Paper: PMC11875191 (part 2 of 2)
Source: Rummagene, which extracts columns of genes from supplementary tables. Genes are given as human symbols even where the study used another organism, and not in the table's order.

Column: mmc4.xlsx-EC3003vsEC3118_Enrich_proteins-Tag
Genes (1249): SP100 SPINDOC RAP1B RPL5 ETHE1 KCTD12 HMOX2 AKT1 CDH11 PKIG VCL SH3PXD2B SDSL SQSTM1 CMAS IST1 TUBB6 UBFD1 SSNA1 PROCR RFK UBE2H BGN IMP3 ZNF638 RBM42 NUDCD3 UBXN7 EIF4B CFAP36 MTR PPA1 TFRC UQCRB WDR12 BSG CCDC86 RBP4 RWDD4 RNF126 TRIO GTF2E1 C12orf57 HDHD3 RRAS PAF1 NSFL1C FGFR1 LTBP3 STX17 LMAN2L GBE1 TPP1 CCDC9B MACF1 OTUD7B RPL35A ANP32A PAAF1 ABCF3 HNRNPD JAG1 NME3 EIF4A1 POGZ SLC25A11 POTEI RIPK1 POFUT4 IQGAP1 CTTN SPPL2A CBFB RNF114 SNX24 MRPL37 RELA SET FSTL3 FHOD1 GMPR ADGRL2 SUCLA2 SPTBN1 NSMCE4A HDHD5 SHROOM4 TOR1B TNS1 NFS1 CHCHD2 WDR43 AKR1A1 MRTFA WDR26 APPL1 MRPL44 EIF4G1 PSMB2 MRI1 TAF7 POLR2C BDH2 CD55 MCM7 PGM2L1 ARF4 SRP19 PDCD6 RPL19 GIMAP8 MRPL16 MSRB3 TP53I3 SH3BGRL3 ARHGAP35 CRELD1 REXO2 SRSF2 ALDH3A2 WASL EXOSC9 RBFOX2 SMAD4 ARHGDIB CRELD2 NUCB2 PDCD5 MRPS9 MICALL1 LRRC47 UBE3A ITGA2 KATNAL1 GPD1L PDCD2L EIF2D CLN5 PFN2 SBDS TARS1 TMED4 CDH13 HDGFL2 CPPED1 DDX5 EEF2 LIMA1 URI1 SHFL NNMT MRRF SEC14L2 LDAH CAVIN2 TACC1 ATXN10 RARS1 NUP35 NAP1L1 ATXN7L3 ARHGAP31 TATDN3 CDK13 TES LRRC57 PHF14 HMGA1 SHMT2 SND1 EXOSC3 DHPS PFKL NUDCD1 FBXO30 CCDC97 RIOX2 DNAJC21 ZFAND1 SCP2 BZW2 RPS29 MAPK1 DDX3Y EIF1B ENO3 RCC1 NOSIP MIX23 HUWE1 FOSL1 NMI RTRAF ATP1B1 CCND1 LMO7 GPATCH11 CELF2 PRPF8 ARF1 RNF2 MMP14 NOB1 ZNF346 PPP4C SNRPD1 ACYP1 ITPKC PMVK GUK1 MCFD2 DCP1A PYM1 ASS1 H1-10 DDHD2 IBA57 UTP18 HPCAL1 HNRNPF APOL2 CLPB HDHD2 PPP5C RIPK2 DCTPP1 MYL6B AP1B1 BUD13 DCXR YWHAH EEF2K ALB RBM33 PIR SPCS3 MKLN1 SERPINB8 NUDT1 NAPA GLRX5 WBP11 GCAT FRG1 SMYD5 GNA13 ZMAT2 SEC11A CTPS2 PLEK2 GSTM3 MOV10 WDR13 PDLIM3 TJAP1 CADM3 KRI1 CD81 QARS1 PODXL HDGF ACBD6 ECE1 STK3 DDB2 BCL2L1 CLINT1 CTNNB1 NONO PPP4R1 MYH9 NIPSNAP2 COPZ1 COMT PPWD1 USP15 IFI16 GSS CRIP2 RBM3 NQO1 NCK2 NAXE POSTN GORAB LTBP4 EDC3 PCBP2 ZC3H15 MAPRE1 XPNPEP1 ICAM2 SGTB NRAS PDCD10 NOP53 PRMT1 METTL26 FAM50A GFPT1 CDH2 CMC1 LLGL1 ADAMTS13 ZNF687 PLXNA2 FTL LIMS2 FERMT3 NUDT5 PPM1G TPM4 ACSF2 TOM1L1 PARP4 TRIM33 SKP1 EIF3D UGGT1 ERAP1 ALDH2 GAMT PTRH1 CALCOCO2 SRSF3 ARSB ASNS PSMD6 MZT1 SLC7A6OS ENG POLR2H HIGD2A NELFA TIMCC KIF1C AVL9 PYROXD1 PLXND1 PCYOX1 FAU GLOD4 RAB18 GOLIM4 MCAM BCAT2 CDC34 RPN2 TP53RK NDUFS2 STK4 FKBP11 POLR3D ATP6AP2 CASTOR2 HACL1 MAP4K5 FMR1 HPF1 PRPF19 NDUFB10 MPZL2 CDR2L NARS1 ARMC6 TRA2B UBP1 POGLUT1 CLTC CRYZ DYNLL1 COTL1 CNBP YBX3 CBX3 ADAM10 EIF2B3 UBA2 TPK1 AMDHD2 ZFAND3 MKNK1 AP4S1 DPF2 NDE1 CHMP6 NOTCH1 PARG ERO1A UQCC2 STAT5B ZFP36L2 TMA16 NDUFAF3 CNN3 PLEKHA2 EXOSC4 GMIP PARVA UBAP1 PRPF39 ITIH4 SMN1 HTRA1 SSR4 TFPI FXN IFT22 MRPL17 NCOR1 LPP GC LSM8 SRXN1 PKN1 ADGRG1 PEA15 WDR33 CGNL1 MRPL27 BRAP XRN2 CASP4 UBE2V1 YWHAG RIOK2 RGS10 PRRC2B VPS26A MSN RPL32 WBP2 RALYL ARHGEF10 ILK ARFRP1 DGKA ACOT7 C8orf33 RAB3GAP1 CUTC UQCRFS1 USP8 MTCL2 COMMD9 FRK GPI CRIM1 UBAP2L OCRL STX7 PPP1R10 CCDC50 DNAJC7 INPP5F EIF4E2 OSBPL6 STAM2 YAP1 WNK1 PAXX PYGO2 WWC2 CSTF3 SIPA1 MRPL49 PNPO C8B PCBD1 AGPS NSDHL PDCL DPYSL2 PSMB8 UTP15 PPP2R1B TUBB1 CPSF4 TRMT61B EWSR1 RPA1 NOL11 STAU2 IWS1 AP1G1 TYMP RPL15 FAM107B PAFAH1B1 AVEN LSM2 CARM1 IFT20 CAPZA2 RABGGTB RRP15 NXF1 OCIAD2 RPS4Y1 TRIM65 GSTZ1 LANCL1 CDC42EP4 STMN1 KANK2 SETD7 FGD5 TTC9C NASP BZW1 ZC3HAV1L KPTN KIF21A SMARCD2 MRC2 MXRA7 ADAR MAP4 CD2BP2 OGFR ACTL6A CDH5 C7 SRSF10 ITGA5 PLAU SMC1A RRS1 MAP1B BORCS5 COASY PPT1 MFAP1 PTTG1IP TGFB1I1 ATP5PO ATP5MF SASH1 VAPB LIN7C POFUT2 RAVER1 SLC35A4 HEXIM1 RBX1 NUDT4B GRHPR ABI3 C4A IRAK4 F10 ARF6 MARCKS ATP1A1 ELP5 CHAC2 EXOSC8 NEDD8 NDUFA5 MMRN2 ZCCHC8 PFDN1 EEF1E1 RTN4 ZFR WIPI2 PYCR3 ENPP4 ASPSCR1 NOL7 PWP1 RPL10A LACTB ENO2 NSF IFT27 ATP5F1B FNTB MRPS18C HMG20A PLCB3 LAMTOR2 RABL6 PRCP CCDC93 STXBP2 RBCK1 YWHAZ RBM15B LRRC40 CSTB CPSF1 DNTTIP1 RBBP5 GTF2F2 EEF1G CDC42EP3 NAT9 MAGOHB CD2AP RPS16 PREX1 F5 TANK PLS1 PTAR1 COX4I1 RPAP3 ERAP2 ACADS FERMT2 NT5E NADK2 RPL8 STAT6 PSTPIP2 PSMD2 JCAD RTF1 ARL15 ENOPH1 RPL22L1 RPS4X PTBP3 CDKAL1 MAP7D3 F11R OGA NIFK NDUFS6 RPL17 RPL24 ARNT VWF TIPRL LSM1 CTNND1 DYNC1H1 ASF1A SF3B4 DYNLRB1 PAK4 PTK7 SPTLC2 CD93 PABPN1 RAB10 CXorf38 APMAP AASS WASF1 HNRNPC FABP5 DYNLT1 RILPL1 LAMTOR1 RPL23A TGM2 SPR EXOSC1 TRAPPC6A HADHA HSD17B4 MTPN SLC3A2 CCDC6 FAF1 SPIN1 BAX NKRF RPE DCAF7 UNC119B SERPIND1 CDKN1A RPA3 PLCL1 EXOSC7 FXR2 FKBP2 EIF2B2 NPEPL1 LOX CAD ALDH1A1 ADK MBD2 CPSF3 SNCA SH3RF1 HIP1 GPALPP1 FCHSD2 LIMS1 TSKU CHAMP1 LRP1 NIPSNAP1 ADPGK DDRGK1 NCAPH RPRD2 WDR55 PPP1CA PTPA ACACA HBS1L MIA3 SNRNP200 ARPC1A ALDH1A3 APAF1 ERC1 MRGBP RBM12 SRR CROCC RAP2B RRBP1 SRGAP2 LDHA SLC25A22 CARS1 LRSAM1 GLG1 UBL4A VTN ZNF598 GNA11 IARS1 DST ARFGAP3 COL6A3 PTP4A1 GTF2I ACOT8 RPS24 EIF4H TMF1 IMP4 INPP1 SH3KBP1 GORASP2 GEMIN6 HAL CMC2 PGAM1 SRP54 RGS12 RANBP1 CNOT3 GGT5 CTNNBL1 PPP1R14B SULT1E1 DDX39B ARHGAP24 RPS20 EIF4EBP1 LYAR RPL4 CC2D1A VCAN PAFAH1B2 LSM6 SYF2 CSE1L DCBLD2 NRBP1 PIK3R1 ACO2 ACADVL SMARCB1 CRLF3 RPS13 RCN3 PSMD1 NELFE AK1 GNL2 CDR2 C15orf40 GIMAP6 RPS9 SCARB2 GEMIN8 RPL13A PHPT1 NIPSNAP3A CIRBP AKR7A2 YPEL5 MCM5 CNOT12 PCK2 ALKBH3 CDKN2A DIDO1 CD151 UBE2K TPM2 NPM3 SMC3 GXYLT1 ANKRD50 AAGAB TSN VPS33B XPNPEP3 COX5B ARL1 ATG3 UVRAG NDUFAF2 PSMB5 ATRN CANX PRKCSH GNAS PSMC1 ADAM9 NDRG1 KCTD13 SECISBP2L SPATS2L WDR37 PSMD10 GAS6 BPHL COG6 SGSH ADSL CPT2 FDXR RFC2 CDC123 KPNA2 H6PD GNAI2 FKBP3 HSPBP1 ARAP1 RBBP4 RPL37A BORCS7 ALDH18A1 EIF1 LEO1 RPL29 ERLIN2 EIF2S3 CBR3 CCDC124 CPD RNPS1 LAS1L VMA22 TANC1 NANP ZCCHC3 RPS7 RPL21 ANKRD40 JAK1 AFG2B HECTD1 TXNL1 HK1 SNAP23 MOCS2 PRKACB RIN2 EPS15L1 NSA2 EPB41L3 CAPN1 METAP2 WWTR1 ITGB3 COL4A1 TPMT PTRHD1 COPG1 GGA3 KPNB1 ABRACL ACSS2 FUS LUC7L3 ACLY ABI1 NCEH1 AKR1B1 PDF STX12 ANKZF1 TRIM3 RPS3 GPX1 WASHC3 HNRNPH2 RPL13 BTD PLCH1 GAPVD1 GNAQ RUFY1 DNAJC13 AMPD2 CDK17 TRA2A GMPPA DPP9 PCDH1 BTF3L4 NOL4L UBXN1 TIMM10B RPS15A ACAA2 EIF3E WTAP CDK5RAP3 HEBP2 RING1 PPIC SEMA3F VDAC2 RBMX SNTB2 ZFYVE19 WDR54 IDE SPC25 S100A16 AKR1E2 TKT ECD SNF8 GTPBP1 PAPSS2 RPL35 GART GAK CIAO1 CCDC88A IKBKG NXT1 ACOX1 TAGLN PRPF31 ASAP2 KTI12 ASL ARPC3 FBL PTRH2 ERLEC1 GNB3 ATP6V0D1 TCF25 RAB11FIP5 RNASEH2C EIF4G2 MAPK3 HDDC3 TAF9 OSBPL11 NHP2 MOCS3 CDC27 HBB CAV1 CETN2 RSL24D1 CCM2 CALU VPS16 SHMT1 MMAA WDR6 RBM4 CASKIN2 QDPR IDUA CERT1 GGACT GYS1 SIRT3 MMRN1 MYD88 GPSM1 MED10 UBE2Z ERLIN1 CAB39 IGF2R DNASE2 HNRNPH1 THYN1 SEC31A SNRPC HNRNPUL1 USO1 SF3B3 VPS33A TLE5 TARDBP TRIP11 CDK5 MRPL40 MRPL12 KIAA1671 ADPRS WDR11 TBC1D23 TAF15 SRSF5 PSMB10 CCDC92 VTA1 DNM1 COQ8B ATP6V1D PHF5A UBE2L3 PPP2R2A NUBP1 ZFAND6 APBA3 ATP5F1D UQCRH SEC23B NXN TOR1A PLD3 GIMAP4 FBXO22 RIDA BUD31 MNAT1 RNF25 HECTD3 KPNA1 MRPL4 ARHGAP29 NTAN1 UROD ATAD3A PPFIA1 PRKAR2B MAPRE2 CCT7 UFC1 DPY30 HINT1 KANK3 VPS35 PTGR3 ESF1 UCK2 GNL3L MAP3K7 TNIK PRPS2 RAB11B LIG3 NOP58 SMPD1 SCOC RCC2 MRPS10 SRRM2 LGALS3 ZNF185 ALDH16A1 FOXK2 STAT1 NDUFB9 CORO7 SNX18 MICU1 ARHGAP21 PCM1 YWHAQ ZPR1 SLC25A3 ATP6V1F APOM ATOX1 VPS28 FAM89B TLE3 OSTF1 GM2A MICAL1 CKAP4 DDX24 NT5C3B GYG1 RBPMS HS1BP3 RAB35 ERAL1 UBA5 PPOX DNTTIP2 PSMD7 PDGFB ACO1 NPLOC4 ANGPTL2 RHOA COX5A DKK3 HNRNPH3 WDR48 C11orf98 DNAJC17 CTR9 AGK UNC45A UFD1 PEAK1 BCL10 GALK2 NEDD1 TGFB2 GOT1 CNP ARFGAP2 EPN1 XRCC4 PDHX BRD3 RPS8 GALK1 RPS6 FOXO1 NDUFS8 GSKIP DEK ANPEP KRT9 AHNAK2 AP1M1 DCPH1 RPL6 LIMK2 BCAS2 DHX9 SNRK SON RBM15 GABPA DDB1 RDH13 PCNP NAPG UGP2 PLG BLOC1S4 ATG4A LMAN2 HDAC1 NAA15 IGBP1 EML2 HGH1 ENY2 STOML2 GSDME RBM17 CUL5 UACA RPL12 ISCA2 DUT CDC40 TSG101 TNPO1 L2HGDH CLU DNAJB4 PARN AHNAK NFYB RAB14 ME1 FKBP10 ATAD1 PTGES2 RALA ARPC1B MVD DHX36 SCAF8 SEPTIN9 DDOST COPA GNAI3 EIF2B4 PPP1R13L PTPRG SQOR CDC73 KSR1 ILF2 ACTR1B SEL1L AP2B1 NAXD ZFTRAF1 STK39 ERH MTREX SMAD2 AP2A2 PLAA HARS1 AFP ZMAT3 RCN1 TTC1 MRPL3 CDC37 P3H4 AHSG MGP SSRP1 CPNE7 NUP155 CDC42 SSBP1 MSH2 CHP1 S100A11 ANGPTL3 CSNK2B PRKCA CCDC25 DNAJA1 NUP42 VPS36 AP3S1 HLA-E PYCR2 COL4A2 MRM3

Column: mmc6.docx-0-Gene
Genes (75): FKBP7 PHB2 COL5A1 ACVR2B ENO1 SERPINH1 COL1A1 HSP90B1 P4HB ARX TTR IGFBP7 EFEMP1 TAGLN2 FBN1 HSPA5 ARHGAP31 PDLIM1 WARS1 FKBP10 COL5A2 COL4A2 TPI1 TUBA1C PEBP1 PDIA3 LDHA WDR7 RDX IPO9 RGS9 FLNA PGLS UBAP2L FN1 PPIC PDIA6 S100A16 ENO3 ERC2 CANX COL4A1 TWF2 GC CALR SERPINC1 TXN MT2A NENF TXNDC5 TUBB6 PDLIM5 TGM4 COL1A2 COL2A1 IARS2 GAPDH PGAM1 LYPLA1 AFP VIM APOH PGK1 SERPINE1 LAMA4 RAN SPI1 RANBP2 MMRN1 SEC16A MSN TUBB3 MYH10 SPTAN1 RPLP1
